Paper: PMC13612310
Gene lists read by software from the paper's tables and supplementary files (Rummagene). Names were converted to human gene symbols, whatever the organism studied; row order is not kept.

Column: Table7.xlsx-Table_S7-Protein
Genes (68): TMPRSS15 CALCA MMP12 NPPC MME ACY1 VMO1 AGXT GAST MVK CDHR2 CA5A LGALS4 FTCD MFGE8 FABP1 OXT AIFM1 NOS3 HAVCR1 IGFBP1 CES1 CHI3L1 GCG INSL3 GSTA1 BAIAP2 IGSF9 ACRV1 ADIPOQ GGT1 HAO1 KLK3 GSTA3 KRT18 PRSS8 AGR2 LDLR ADH4 INSL5 ACE2 UPB1 GDF15 CCL19 PYY REN CDH15 ADGRG1 RBP5 GPR37 LPL PSPN KRT8 CCL16 TFF1 CTSD CCN1 CCL20 SSC4D MB MLN GUSB NPY AGRP FGF21 PPY SPINT3 GH1
